Paper: PMC4542630 (part 2 of 2)
Source: Rummagene, which extracts columns of genes from supplementary tables. Genes are given as human symbols even where the study used another organism, and not in the table's order.

Column: srep13336-s2.xls-Protein_coding_genes_GD-Unnamed_1
Caption: Supplementary Data S1
Genes (196): ARF1, FOS, DNAJC3, DDB1, GDF15, SVEP1, CCSAP, PRKCZ, PKIB, PEG10, ERV3-1, TIMP3, PSG5, NEK7, H4C4, HSPB1, CYP19A1, GPC3, ITGB1, ACADVL, WSB1, SERPINB2, TUSC3, IL6ST, THSD7A, KRT19, VGLL3, CD63, HSD3B1, SGPP1, EIF4G2, INHBA, COL4A1, FBLN1, CRH, PLPP3, RBBP6, STAT5B, SQSTM1, CHSY1, SAT1, VIM, MMP11, DDX17, ITM2B, RHOB, FBN2, HSP90B1, ARRDC3, EEF2, CLIC4, CTDSP1, JUND, USP9X, PSG1, TNKS2, SLC7A2, ACTG1, LNPEP, AMFR, SRSF5, PSG4, ANXA1, PTTG1IP, MBNL3, EGFR, RPS6, PSG11, SPTLC3, PSG2, BPGM, LAPTM4A, SLC2A1, HSPA8, H4C3, RPN2, HSPB8, CALR, AFF1, HEXB, H2AC6, CD59, SERINC1, H1-4, TACC2, AZIN1, RYBP, IFI30, RHOBTB1, ADM, TBX3, HSD17B1, B2M, OAZ1, CSH2, CTSL, SDC1, MAFF, EVA1B, MARCKS, AOC1, SLC38A2, TGM2, TM9SF2, GABRE, FLT1, FBN1, KMT2C, ARPC5, EIF4H, SERINC5, MAN1C1, SPINT2, TFPI2, CYP11A1, CEMIP2, STEAP4, SLC43A2, RHOBTB3, TRPV6, KISS1, TXNIP, ACSS1, STT3B, CLTC, CRIM1, SPP1, DAPK1, NIBAN2, IGFBP3, AHR, TINAGL1, COL4A2, ALPP, CGA, ADAM12, PPP1CB, HTRA1, ANK3, ZBED6, MCL1, STS, PSG9, DUSP1, PSG3, PAPPA, COL3A1, SERPINE1, ITGA5, CAPN6, PPP1R15B, PAPPA2, TENT5A, ARGLU1, CSH1, HSPA5, AHNAK, TFPI, EZR, CD164, IGF2, FURIN, PSG6, ITGAV, NECTIN3, XBP1, PLAC1, TIMP2, H1-2, MTMR4, EEF1A1, MAN1A2, HBB, DLG5, PSAP, TFRC, RASA1, PGF, CANX, EPS8L1, ADGRG6, GLUL, DAB2, EBI3, CEBPB, C1orf115, CD46, EPAS1, CDKN1C, PLIN2, FN1, GRN, HBG2, KRT23, NUFIP2, MFSD2A

Column: srep13336-s2.xls-All_genes_LGA-Supplementary_Data_S1_Top_200_transcripts_and_protein_genes_with_the_highest_measured_gene_expression_in_FPKM_in_the_studied_pregnancy_outcomes
Caption: Supplementary Data S1
Genes (123): KMT2C, ACTG1, MBNL3, PSAP, CSH1, PAGE4, SVEP1, HSD3B1, DDB1, SQSTM1, ALPP, SPINT2, CD59, IL6ST, STS, CHSY1, FBLN1, DAB2, HSP90B1, GDF15, RHOBTB3, HTRA1, OAZ1, COL4A1, SPARC, H1-4, RPS8, SEMA3B, MAN1A2, TIMP3, FBN2, RASA1, SERPINE1, HBB, MAN1C1, NEK7, CYP19A1, ITGB1, SLC2A1, COL4A2, PEG10, CLTC, PSG2, PLPP3, NECTIN3, ADAM12, KRT19, EEF1A1, CGA, EPAS1, SGPP1, GPC3, H2AC6, TPT1, HSD17B1, KRT18, VGLL3, PSG6, AHNAK, CAPN6, STT3B, SPTLC3, MFSD2A, DUSP1, LNPEP, MMP11, RBBP6, ANK3, SDC1, KISS1, IGFBP3, ANXA1, PAPPA2, SERPINB2, TGM2, H1-2, CSH2, PSG11, TFPI2, EGFR, COL3A1, TINAGL1, PTTG1IP, RPS14, JUND, EEF2, IFI6, CDKN1C, TIMP2, AOC1, AMFR, GAPDH, CRIM1, HSPA8, FN1, EBI3, SPP1, RPS6, FTL, PSG4, FURIN, IGF2, ITM2B, F13A1, VIM, NIBAN2, SLC7A2, SLC43A2, HBG2, PSG3, BSG, PSG5, CANX, HSPA5, B2M, AHR, ACTB, H4C3, TENT5A, TFRC, CALR, PAPPA, HSPB8

Column: srep13336-s2.xls-All_genes_LGA-Unnamed_1
Caption: Supplementary Data S1
Genes (124): HTRA1, GAPDH, HSPB8, PSG5, STS, F13A1, VIM, RBBP6, H4C3, MAN1A2, ADAM12, PSG11, TINAGL1, TPT1, FURIN, SQSTM1, IGFBP3, ACTG1, PSG2, PEG10, DUSP1, GDF15, EEF2, EBI3, FBN2, CLTC, HSPA8, KRT18, H4C4, HSP90B1, PSAP, AMFR, H1-2, CAPN6, CGA, EPAS1, PAPPA2, CHSY1, SLC43A2, SPARC, SERPINB2, SDC1, DDB1, AOC1, EEF1A1, HSD3B1, MAN1C1, DAB2, BSG, H1-4, COL4A1, SEMA3B, FBLN1, ANXA1, STT3B, TENT5A, TIMP2, RPS8, HBB, MBNL3, PLPP3, MFSD2A, CRIM1, CYP19A1, TGM2, CD59, MMP11, FTL, KMT2C, TIMP3, PAPPA, CDKN1C, ALPP, RPS6, IFI6, SPTLC3, JUND, EGFR, AHR, IL6ST, RPS14, COL3A1, ITGB1, HSD17B1, PTTG1IP, AHNAK, PAGE4, SPP1, TFPI2, TFRC, SLC7A2, COL4A2, VGLL3, CSH1, ITM2B, CANX, SLC2A1, PSG3, SGPP1, KISS1, SPINT2, IGF2, HSPA5, FN1, LNPEP, PSG6, NIBAN2, HBG2, NEK7, KRT19, H2AC6, RHOBTB3, OAZ1, CALR, ACTB, CSH2, GPC3, RASA1, PSG4, NECTIN3, B2M, SERPINE1, ANK3, SVEP1

Column: srep13336-s2.xls-Protein_coding_genes_LGA-Supplementary_Data_S1_Top_200_transcripts_and_protein_genes_with_the_highest_measured_gene_expression_in_FPKM_in_the_studied_pregnancy_outcomes
Caption: Supplementary Data S1
Genes (194): HSPA5, MFSD2A, CALR, FN1, LAPTM4A, CSH2, TNKS2, ZBED6, BPGM, SERINC1, CTSL, OAZ1, EBI3, KRT23, TENT5A, AMFR, VIM, TPT1, HSP90AB1, SPARC, AOC1, CD59, PLAC1, DUSP1, CRH, ARGLU1, MCL1, RPS8, FLT1, SRSF5, PSAP, SLC38A2, CLTC, EIF4G2, SERPINB2, HSD17B1, HSP90B1, CYP19A1, ACTG1, PAPPA2, TINAGL1, ARRDC3, IFI6, CSH1, MBNL3, ITM2B, NECTIN3, BSG, SPINT2, H2BC4, CEMIP2, DDX17, SERPINE1, TUSC3, HSPA8, AHNAK, IGF2, ADM, H1-4, ERV3-1, CEBPB, COL4A1, NEK7, EZR, MAFF, VGLL3, GRN, COL4A2, CD63, RHOB, ALPP, CAPN6, SAT1, GDF15, IL6ST, JUND, CLIC4, NUFIP2, SLC7A2, PSG1, AZIN1, RPL19, C1orf115, CYP11A1, RPL4, PGF, ANK3, MEST, PEG10, SPP1, RPN2, TFRC, CDKN1C, DLK1, PTTG1IP, MAN1C1, GAPDH, RBBP6, CTSB, KMT2C, STS, PKIB, SPINT1, SGPP1, ACTB, B2M, HBG2, ITGA5, H4C3, UBC, TIMP2, PPP1CB, SLC43A2, ADAM12, H2AC20, LNPEP, SDC1, PLPP3, MYL12B, EPAS1, PSG4, TIMP3, IFI30, FBLN1, CD164, F13A1, KRT19, FBN1, PSG11, SQSTM1, FTL, EIF4A1, DAB2, ARPC5, FBN2, HTRA1, COL3A1, STT3B, SVEP1, TFPI, KISS1, GSTP1, H2AC6, PSG3, EGFR, ANXA1, AHR, CRIM1, PSG2, GPC3, PSG6, HSPB8, RPS12, MMP11, PSG5, ARF1, RASA1, PPP1R15B, TM9SF2, ANXA5, SPTLC3, CANX, ITGAV, TGM2, ACSS1, IGFBP3, HSD3B1, PAPPA, TFPI2, ITGB1, EEF2, EEF1A1, RHOBTB3, HEXB, RPS6, MAN1A2, H1-2, SERINC5, COL1A2, PAGE4, RPS11, RHOBTB1, CGA, EVA1B, FURIN, KRT18, DDB1, SLC2A1, AFF1, RPS14, HBB, RPL18, NIBAN2, CHSY1

Column: srep13336-s2.xls-Protein_coding_genes_LGA-Unnamed_1
Caption: Supplementary Data S1
Genes (197): FBLN1, GSTP1, EGFR, AHNAK, PSG6, H1-4, CLIC4, SPP1, HBG2, PLAC1, SERPINE1, CTSL, CD63, CAPN6, PPP1CB, ALPP, IGFBP3, SERINC5, FBN2, SPINT1, EEF1A1, MAN1A2, ARRDC3, RPS14, CRIM1, IGF2, COL1A2, F13A1, EIF4A1, H2AC6, HSD3B1, ADAM12, CSH2, FTL, IFI30, UBC, H1-2, CDKN1C, CYP11A1, B2M, CEMIP2, ARPC5, MYL12B, RHOBTB3, ADM, MBNL3, CANX, FURIN, EEF2, BSG, CHSY1, ACTB, HSP90AB1, HSPB8, TINAGL1, RPS12, SQSTM1, EIF4G2, TUSC3, SLC2A1, ANXA5, TIMP3, CEBPB, IL6ST, CSH1, ITGB1, H2AC20, H2AC8, KMT2C, SPINT2, DDB1, TNKS2, ERV3-1, BPGM, PSAP, PAGE4, TIMP2, COL4A1, SPARC, SGPP1, PPP1R15B, ANXA1, VIM, HTRA1, HSP90B1, CGA, FBN1, RPS11, TENT5A, PEG10, SERPINB2, RHOB, SAT1, SRSF5, LNPEP, SLC38A2, LAPTM4A, ACSS1, TFRC, FN1, DAB2, HEXB, NECTIN3, H3C2, GRN, DUSP1, PLPP3, SVEP1, KRT23, SPTLC3, HSPA5, SLC43A2, DLK1, KISS1, ACTG1, STS, TGM2, IFI6, AMFR, ZBED6, RPL19, ITGA5, H4C4, TM9SF2, RPS6, VGLL3, EZR, HSD17B1, RBBP6, TPT1, PAPPA, PSG5, PSG4, TFPI, STT3B, PTTG1IP, NUFIP2, EVA1B, NEK7, CALR, ITGAV, NIBAN2, MAN1C1, RPS8, ARGLU1, C1orf115, ANK3, RHOBTB1, CTSB, PGF, RPL18, RPN2, CD164, PSG2, PSG1, COL3A1, PAPPA2, AHR, TXNIP, OAZ1, MAFF, CYP19A1, ITM2B, HBB, ARF1, MEST, AZIN1, RPL4, SERINC1, EBI3, H4C3, PKIB, AOC1, COL4A2, PSG11, KRT18, GAPDH, EPAS1, GDF15, GPC3, JUND, PSG3, MMP11, MCL1, HSPA8, FLT1, CLTC, RASA1, SDC1, TFPI2, AFF1, CRH, DDX17, MFSD2A, SLC7A2, KRT19, CD59

Column: srep13336-s4.xls-PE-Unnamed_1
Caption: Supplementary Data S3
Genes (261): TMEM132A, KCNC4, GRB7, CARD14, ZNF76, ZNF750, ANKRD33, CASKIN2, TRPV6, TMEM74B, ADM, STRA6, ZNF469, KRT80, C1QTNF1, AVPI1, MEN1, APBA3, VSIR, SASH1, GDI1, LTBR, HTRA4, RIN3, LTBP3, PATJ, C22orf15, THOP1, ST8SIA4, GDPD5, CES4A, PRKD3, CRTC2, KCTD17, CISH, SPIRE2, ZNF512B, STX1B, ABCB8, DDX60L, CRACD, STK40, C12orf75, EMC10, BICRA, CDR2L, PLA2G6, CLPTM1, HID1, BRCA2, CLCN7, RNF44, ATAD5, ADAMTSL4, SYMPK, GAA, FOXO6, CYP2J2, SEMA3F, NRIP1, LCAT, PGAP6, ZNF90, IRS2, PLXNA2, ITPK1, SETD1B, GSAP, PDLIM2, ECM1, SYNGR1, TUBB3, SH3GLB2, AHDC1, ACAP3, PLXNA3, H4C6, POLRMT, SMPD1, FBLN1, PDK3, ARHGEF16, NLGN4X, SPRY4, P2RY6, PER1, EVA1B, PTPN23, ADIRF, NHSL3, RAB1B, EHD1, LAMB2, PLEKHA7, TKT, OTUD5, GRAMD1A, TREM1, SMOC1, UBALD1, FES, CSH1, LVRN, EPHB6, SH3BP2, TRAF4, PTBP3, EPS8L1, MKNK2, DOT1L, ASIC3, SPINT1, ZDHHC1, TRIM28, SLC26A11, DVL3, FRZB, PLD3, BCAR1, PRMT2IP, ITGB4, KMT2B, FMOD, TTK, MAPRE3, LEP, RPL39, CRLF1, RNH1, SSH3, HSD17B1, CPZ, CYTH2, PRKCZ, CSF3R, ARVCF, CHCHD10, MLLT1, TEAD3, IPO13, COASY, ULK1, BCL9L, NTRK2, SRRM2, NUDT16L1, ANKRD9, SLC9A1, PLEKHA5, SP2, GABRE, SCAF1, KIFC3, SLCO3A1, DYNLT4, COL7A1, MAP1S, CD320, CHERP, MATN3, OPTC, TRAPPC14, LMO2, FZR1, LAMC3, DACT2, RHBDF1, BGN, WWC1, TMPRSS6, NOL3, H4C3, HSD11B2, CCSER1, DLX3, SLC25A35, MAMDC4, DLX4, SPON1, VAMP2, CDC42EP4, SLC2A8, CDHR5, MATN2, CORO6, BMP1, NPHP1, PPP6R1, ATG9B, CNTNAP3B, ARRDC1, TNPO2, TGM2, TLE2, TACC2, MAGEA11, SNCA, ZNF431, KRABD3, PLK3, PISD, DNAH11, LDHD, H2AC8, DPPA4, LENG8, IPMK, TRIM45, ZNF714, SIN3B, CLEC2D, XRCC3, CABLES2, CTDSP1, BIN2, CITED4, PIGT, RAB15, NATD1, SEMA3B, ZNF124, UBALD2, FURIN, ABCA12, HEXB, UPK1B, PIM3, CIC, SLC16A1, DLGAP4, FHIP2B, GRINA, VIPR1, MXRA5, H2AC20, KDM6B, LRCH4, RELL2, GPAA1, BCORL1, PNMT, PHETA1, RAVER1, MAFK, RFX1, CFAP410, KLC2, MC1R, MTA1, SNX8, SRCIN1, MEF2D, GRN, PTGES2, FBRSL1, TRIM62, NECAB3, RAP1GAP, FLT1, TRIM25, EML2

Column: srep13336-s4.xls-GD-Unnamed_1
Caption: Supplementary Data S3
Genes (245): RDX, SPATA20, RIPOR2, PCSK5, ADGRG6, WDR4, RING1, USP37, TSHZ3, GNGT1, GNAS, RCSD1, PODXL, LRRC8C, OTUD5, SESN3, CCND3, STING1, DAP, MAP1S, H2BC17, MAPRE2, N4BP2, ZNF114, TELO2, RNF44, MINDY2, DPPA4, PXN, CILK1, CD81, TBL1XR1, ZC3H11A, FES, NBEAL1, RAPGEF4, COG3, UGGT1, PLEKHG2, MATN3, TMEM106B, LDB2, KL, MXRA5, CHMP2B, NBEAL2, NHERF2, KLF2, RFTN1, AHR, P2RY12, DOK6, NPHP1, H2AC8, INF2, ACE, B3GAT1, LTK, IDO1, SLC39A8, LCP2, TMEM209, PDE8B, ITM2B, TMPRSS11F, CANX, NT5DC2, ALOX5, SELENON, MARCKSL1, ELK3, ST3GAL6, COPS6, MAGEA10, NIPA1, LPAR5, VPS9D1, ZNF469, UFL1, FOXN2, UBALD2, LIN7C, SELENOI, HNRNPM, CNTNAP1, CPD, RIPOR1, DHX40, CD59, STK3, RUNX1, AOX1, MAPK11, SPCS3, GABRB1, PRKCD, CREBRF, ZNF292, GJA5, FNIP1, CFAP410, HSPA1B, CAPN15, ZMIZ2, NPDC1, MTCL1, CEP72, CPSF1, PCDHGC3, SLAIN2, TUSC3, RICTOR, SIPA1L1, TIE1, LNPEP, AZIN1, TGFBR2, SOD3, MBOAT7, APBB1IP, BET1, ATXN7, EPB41L5, ZSCAN9, AOC3, VEGFC, MAN2A1, GFOD1, SLC16A1, MFSD12, GDF7, CECR2, LRIF1, CCDC3, PRR12, SEMA3F, SNAP23, PRX, ZC2HC1A, CDCP1, STS, FASN, YIPF6, GRINA, NUP58, H4C6, MLXIP, BCAM, SLC1A2, LOXL2, TTLL1, HSPA1A, H2AC6, MAN1A2, IRAG1, NOP2, SLC41A2, ITGAV, EIF4H, RBM27, UFM1, ULK3, ZNF521, ZBED6, DEPDC1B, DOCK6, ABI3, RPS6KA5, DNAJC3, LAMA3, TMTC3, RASGRP2, LILRB4, GAN, FAM135A, HLA-DRB5, MRC1, IL1RAP, RYBP, RGS19, FNDC3A, TMEM40, CRELD1, CCNT1, CTPS1, CACNA1C, SYNM, MIER3, HYAL2, RPS6KA2, ROBO4, LIMD2, RPL28, TNPO2, SPTLC3, VASH1, ARL6IP6, GDA, OXCT1, TSPAN18, PKIB, RAVER1, BMP2, NOTCH3, LAIR1, SH2D3C, RFX1, ITPRID2, EXD3, MSRB1, NPAT, SERINC3, IRF3, ATP10A, ISM2, SLC49A4, BYSL, NOVA2, CRLF1, PLAG1, NRSN1, ARL10, MMRN2, ZFP36, MED13, TTBK2, NUCLEOLIN, ZNF525, ZNF813, MICU3, VAV3, SERINC5, ZYX, ZNF468, SPINDOC, CLIP4, SLC7A2, HIF3A, MGA, DUS1L, PIGT, CDR2L, ZNF845, HSPA13, GPANK1

Column: srep13336-s4.xls-SGA-Unnamed_1
Caption: Supplementary Data S3
Genes (245): CTIF, C12orf75, VWA5A, PGCKA1, RAB1B, ALDH1L2, MRGPRF, SLCO3A1, ZNF469, NDRG1, SLC16A1, GHR, IGSF10, ZNF114, AIF1L, CNTNAP3B, B3GNT7, SRXN1, PLAC8, ATRNL1, TSPYL5, QPCT, SCD, CRH, HEATR5A, C2orf72, GAPDH, WWC1, ANKDD1A, POMGNT1, OTUD5, KRT80, THOP1, ARHGAP42, UPK1B, PLEKHO2, CEP89, UBASH3B, GPR68, TACC2, CPLX1, CLDN23, GREB1, SLC44A3, OLR1, CLDN16, ARPC5, DYSF, RASGEF1B, ARHGEF10L, DPEP2, BPGM, LMO2, LEPROTL1, OMD, DDX60L, KIT, GPR146, MAD2L2, SOX4, BLCAP, MS4A4A, AK4, SLC43A3, NOD1, ZDHHC9, CMTM3, P4HA1, SEMA3A, H2BC17, PLEKHH2, PRUNE2, MAPK8IP2, CYTH3, TCF7L2, ATP6V0B, FLT1, SPDYE6, ABCA7, MYDGF, NPR3, MGAT3, FES, TET3, AGPAT5, SH3PXD2A, CA10, SPINT1, BTG2, TXNRD1, CD163L1, PLD3, VSTM5, GDF7, B3GNT2, FOXO6, KYAT1, MYO7B, PSD4, GOT1, CREG1, PDGFA, COL12A1, RBP4, JHY, FBN2, ACP3, ARMH4, ZNF667, ALAS2, NEURL1B, NIBAN2, GPRC5A, FSTL3, MYADM, ADRA2C, TBC1D24, ITPKB, NTRK2, AADACL3, RRAD, CNTNAP3, IGFBP1, SLC19A3, F13A1, NCF2, BTF3L4, LYN, EGLN1, GABRE, LTBP1, EML2, MATN2, KIAA0319, PLAC1, LGMN, PDCD1LG2, ARMS2, ANKRD33, DGKD, IL36RN, CALM1, SQSTM1, MXI1, MYO1A, ACOXL, YWHAQ, C1orf21, CLN6, SLC25A25, HSD11B2, ARNT2, CRACD, SRSF8, EVC, CYP2J2, ITGB8, PLPP3, ERO1A, PLIN3, CBX2, REPS2, PMEPA1, ADAMTS19, RASGRF2, XBP1, TMEM139, METTL24, CEP72, ABCA6, LEP, NRIP1, PRR11, PATJ, GPR32, LRIG3, TIMP3, TCEA3, FMN1, ZNF76, SLC34A2, DGKI, ARL4C, PPM1H, BCL6, C8orf58, CORO2A, ERGIC1, GPNMB, ZSCAN9, TRIM24, SH3TC2, JPT1, TRIM40, NR2F6, OPRK1, SLCO2B1, ADARB1, LHFPL2, TNFRSF12A, ENG, ABCA12, IER3, S1PR2, IPMK, ZDHHC1, TMEM140, ADIRF, LDHD, MICAL3, H2AC8, SOX7, FAM184A, LRRC32, TRIM16, FAM43A, HTRA4, FOXP1, ATXN3L, DDHD1, RADIL, PLEKHA2, NCMAP, PPP1R3F, THSD7A, CAB39L, MMD, ANKRD24, ATP8A2, OTUB2, TPBG, DNAH11, NT5DC4, SASH1, WBP11, PLOD2, HSD17B1, STRIP2, PLEKHG4B, RNF17, TNFAIP2, TKT, PROK1, CA2, TRIM25

Column: srep13336-s4.xls-LGA-Unnamed_1
Caption: Supplementary Data S3
Genes (250): ZSCAN23, MMS22L, ITGB8, LTBP3, ABCA12, RASGEF1B, HNRNPM, KRT80, KLC2, RADX, DYNLT4, IER5, TESK1, USP21, EPS8L1, UBALD2, MTSS2, FANCB, FURIN, PDLIM2, CLPTM1, INTS6L, NEURL1, FRK, RNF17, OLR1, RAD54B, PPP1R12C, SYNPO, EFHD1, PRMT2IP, PLXNB2, SYMPK, UBA1, TRIM28, RAB30, EID1, TMEM74B, SFXN3, GRAMD1A, RPL37, DNA2, WDR45, PACSIN3, SREBF1, OPRK1, TTK, ISG20, PLIN3, BTF3L4, H2AC8, EFNB1, DACT2, CISH, RPL38, HDAC5, CRIP1, SRCAP, METTL27, FZD3, GIPC1, POLA1, KNTC1, PCBP1, EPS8L2, DNAH14, APLF, PRDM6, TUBB3, FCGBP, SDC3, LIMD1, TPPP3, PWWP2B, RASSF6, PATJ, TACC2, KCNE1, CFAP410, STK40, PLOD3, PITPNM2, PNMT, SLCO3A1, SLC44A5, ANAPC4, FMNL1, TMT1A, CRIP2, ITGB3BP, EVA1B, CALCRL, SLC4A2, PRIM2, CRTC2, PIWIL4, IGDCC4, MAP9, SCARB1, TTC12, ANKRD33, ARHGEF4, APBA3, KRT15, MAMDC4, RRBP1, RAVER1, RFX1, ANXA4, SP2, SLCO2B1, RPL31, CTDSP1, HSD11B2, ARL4C, ZNF703, IRF2BPL, PRX, PLEKHO2, SPC24, BGN, RELL2, IL2RA, ESPN, MAFK, NOL3, KIF17, ALPG, SRCIN1, FBXO44, KMT2B, DIAPH3, COLEC10, NHSL3, PGAP1, RPS14, JUP, GSTT1, P4HTM, SH3BP2, MAPKAPK3, CNKSR1, GATA2, KIF18A, SCAF1, CLEC2D, CRLF1, SEMA7A, PRTG, RPL23, RDH13, ZNG1E, ALDH3B2, TNPO2, TP63, SEMA3B, CDR2L, ANKRD9, PLEKHA7, STX1B, CHCHD10, PIM3, EXTL2, LRRC19, HELLS, ZNF519, PBX1, GFOD2, CEBPB, OTUD5, BCORL1, GCNT2, RAP1GAP, H2AC20, SLC25A29, DOT1L, PKHD1, MC1R, HEXIM1, PLEC, TMEM79, MIDN, SSH3, GDPD5, ERICH1, TPP1, CNTNAP2, TEAD3, CSRNP3, SH2D5, DPP9, FANCM, GINS1, PCDH1, ANKRD26, CNTNAP3B, CXXC5, GSE1, ZBTB7B, KDM6B, TLCD4, PLIN2, SPIRE2, PTPN23, BDH1, ATXN3L, SYDE1, MYO18B, ADIRF, ZGRF1, ZNF90, HACL2, NECTIN4, DLX3, CRYBG2, LIN9, PLD3, PER1, GABRE, SLF1, TADA2B, CADM1, TPPP, CDK16, RASSF7, SYNGR1, HSD17B1, TSPYL5, TMTC3, TKT, H2BC17, FAT3, CCDC33, CRACD, VIPR1, PRR11, DLGAP5, SHOC1, SHTN1, CSRNP1, WDR76, MNMIP1, ATAD5, GOLM2, THOP1, RPL35, BMP1, PPP1R14B, MICAL1, FCGR3B

Column: srep13336-s4.xls-PE_no_IUGR-Unnamed_1
Caption: Supplementary Data S3
Genes (258): SIN3B, CDHR5, CAMSAP3, DLX4, DNAH11, CCR7, MLLT1, CISH, CSF3R, NLGN4X, DYSF, PER1, CHERP, ZBTB7B, RFX1, NOL3, HNRNPA0, ALPP, AHDC1, P2RY6, CEBPB, DOT1L, WDR13, ATG9B, CABLES1, ZNF750, DDX60L, TRIM25, NATD1, GRK5, DYNLT4, PLAU, SLF1, LRCH4, ERBB2, KDM6B, LENG8, PGF, TBC1D10A, TKT, FLT4, RAP1GAP, BCL9L, THSD7A, TTK, VAMP2, ABCA12, EFHD1, MKNK2, PNMT, BCORL1, NPHP1, DLX3, NEURL1, ULK1, SNCA, PIM3, RAVER1, MIDN, UBALD2, ZBTB7A, CXXC5, SEMA3B, PRR5, JUP, SDC1, ANAPC4, ADAMTSL4, BARD1, TIMP2, MAPRE3, LTBP3, TMEM198, MAFK, TNS4, PLXNA3, STRA6, UBE2J2, SREBF1, POR, VSIR, CNKSR1, TFAP2A, FZD7, CSH1, IMPA2, GSE1, STK40, CLPTM1, TUBB3, BTBD19, EPS8L2, ERVW-1, OTUD5, ABCB8, PLEKHG6, IRS2, ECM1, HDAC5, CEP78, SLC26A11, ADM, TMEM184A, TMPRSS6, MAFF, FOXO6, SETD1B, DIAPH3, SPIRE2, LVRN, TRAPPC14, UPK1B, DACT2, FBRSL1, FZR1, BICRA, SEMA3F, PRKD3, ZC3H3, CEP135, ADAMTS19, CABLES2, PARP8, ADIRF, BGN, ARTN, LDHD, STARD8, IPMK, FBLN1, SLC7A8, H4C3, CCSER1, GDPD5, PWWP2B, SYNPO, MAMDC4, CRTC2, IPO13, KLC2, KDELR3, GPR180, SLC7A4, GRN, CFAP410, C22orf15, BMP1, CRIP2, EXTL2, CCDC33, TSC22D4, BRCA2, HSD17B1, CDC42EP4, SCNN1B, KMT2B, GPR78, CTDSP1, WDR90, MAP7D1, MAL2, GRB7, ZNF124, PLEKHA6, CHCHD10, FHDC1, SEMA7A, CLIC3, SP2, MAP1S, FHIP2B, CPZ, CRYBG2, ZDHHC1, PFN2, STX1B, PDLIM2, CLMB, LAMA3, RNF39, NHSL3, EVA1B, FMNL1, SH3GLB2, UBALD1, UNKL, ACE2, SCAF1, KRT81, SLC22A5, TMEM132A, CRIP1, NAB2, OLR1, TEAD3, SYNGR1, COL7A1, RIN3, DLG5, PRKCZ, NIBAN2, MEF2D, FBRS, ZNF90, OPTC, ENPEP, KRT80, RELL2, ANKRD9, PRMT2IP, REEP4, SPRY4, ACAP3, ANKRD33, HSD11B2, SYMPK, CYTH2, PPM1H, MNMIP1, SMIM5, GMEB2, CRACD, TAF1C, PNPLA2, PCDH1, STX1A, IGSF9, UNK, ZNF714, TMEM74B, ZC3H12A, ITPK1, PLEKHA7, SH2D5, PLK3, ZNF703, TLE2, ELF3, UNC13D, SLC16A1, CNOT12, SRCIN1, PGAP6, GRAMD1A, RNF44, FLT1, CDR2L, GATA2, TACC2, RAB27B, XRCC3, KNTC1, BCAR1, SH3BP2, H4C6, MC1R, DERL3, SLC9A1

Column: srep13336-s4.xls-PE_IUGR-Unnamed_1
Caption: Supplementary Data S3
Genes (259): HEXB, ITGB5, ZNF76, PGAP6, TIMP3, PTPN23, KRT80, GPBP1, PER1, DNAJC3, D2HGDH, GRAMD1A, PAPPA2, CRACD, SSH3, PTGES2, MORC3, IGDCC3, GCC2, AMD1, HMGB3, SH3PXD2A, SLC16A1, PARD6B, N4BP2L2, CADM3, LGMN, SPARC, H4C4, SERINC2, ZNF525, KCNC4, SPINT1, EHD1, ADCY5, RFLNB, DDX60L, PIGT, BACH1, RPL39, CISH, OMA1, LARGE2, PIK3AP1, SASH1, SPINDOC, LAMC3, KCNJ13, NECAB3, NDRG1, KIFC3, COASY, SMARCA5, ST8SIA4, NT5DC2, ADCY3, MTCL2, AKAP7, LAMB2, CSF3R, PISD, MATN3, MRI1, SMOC1, GAN, FAM184A, LIN7C, GABRE, RELL2, RAVER1, PLEKHA5, TNPO2, H2AC20, CARD14, EGFL6, NRIP1, TET3, PLAC8, VIPR1, SLC26A11, GAS6, TRPV6, DLX4, ACSS1, N4BP2, F13A1, REPS2, AHDC1, MTA1, SPTLC3, SYMPK, CALM1, DCP2, GNAS, TGFBR1, DIO2, ARHGEF16, PARP14, P2RY12, AKT1, POMGNT1, BCL6, DIAPH2, JPT1, STEAP3, FLT1, GPC1, LTBP3, LIMS1, CITED4, ZNF469, FGD6, CEP128, ARRDC1, KCTD17, LMBRD1, ESCO1, RIF1, C1QTNF1, IPO13, GSAP, WNT2, ZBTB41, EPHB6, DPEP2, FOXO6, ADIRF, SEMA3F, GPAA1, KMT2B, LENG8, SLC39A1, HSD11B2, PROK1, IPMK, CHST14, CLPTM1, ASF1A, REV3L, TREM1, TRAPPC14, TRIM24, THOP1, SHOC1, NBEAL1, INHBA, ABTB2, HSPB7, DNAH11, DPPA4, BICRA, SLC2A8, MED13L, LZTS1, ADAMTSL4, TLCD5, SERPINF1, CRLF1, MALRD1, SPON1, EPHB4, DLGAP4, TKT, ISYNA1, TRABD, LAMC1, TP53I11, NTRK2, RAB15, LCAT, DDX60, GLRX, LRIF1, EML2, PRRG4, SLC25A1, VANGL2, CNTNAP3B, RNH1, SELENON, HSD17B1, RHOV, GPRC5A, DHCR24, PSD4, BCL9L, SH3GLB2, SLCO2B1, FMOD, P4HA1, FAM107B, AP3S1, RFX1, ERO1A, SLC13A4, LEP, DACT2, KMT2E, CES4A, ZNF512B, CALHM4, H2AC8, ABCB8, C12orf75, ZNF124, GRINA, CDR2L, MAEA, RASGRF2, NSD3, MXRA5, CYP2J2, RAB1B, ABCA12, LRRC1, LOXL1, TRIM28, SPCS3, ARRDC3, ECM1, SKIL, CTDSP1, FURIN, CORO2A, SRCIN1, SCARF2, VSIR, FES, ADCY7, MOCS1, PC, SLC25A35, TMPRSS6, OTUD5, ZYX, SMARCA1, ARVCF, MAD2L2, TRAF4, EVA1B, GAA, COL12A1, TMEM150A, H4C6, KATNBL1, PTBP3, CCSAP, KIAA0040, PATJ, KLC2, ESRRA, SNX8, STX1B, ADCY6, ANKRD33, EMC10, FASN, SOX4, NEK11
